Paper: PMC4202716
Gene lists read by software from the paper's tables and supplementary files (Rummagene). Names were converted to human gene symbols, whatever the organism studied; row order is not kept.

Column: cs1260857add02.xls-targets_of_GO_and_KEGG-gene_name; cs1260857add02.xls-Gene_List-gene_name
Caption: Common target genes after GO and KEGG
Genes (145): ABI2, ABL2, ACVR2A, ACVR2B, ADCY7, AKT3, APC, ARHGAP5, ASH1L, ATP1B4, ATP2B3, AXIN2, B4GALT1, BCR, BDNF, BMP8A, BTRC, CBL, CCND2, CCND3, CCNE1, CCNT2, CD28, CDC23, CDC25A, CDC25B, CHEK1, CLOCK, CRKL, CRTC3, CUL2, DLL4, DOLPP1, DUSP2, DUSP3, E2F3, EIF2B2, EIF2B5, EIF3A, ENAH, EPHA1, EPHA7, EPO, EYA1, FASN, FBXW7, FLT3, FOXO1, FOXO3, FRS2, GHR, GLS2, GLUD1, GNAI3, GRM7, HOXA10, HSPA4L, HTR2A, IGF1R, IGF2R, IHH, IKBKB, INSR, IRS1, IRS2, ITGA10, KCNN4, KDR, KDSR, KIF5A, LAMC1, LRP6, MAP2K1, MAP3K12, MAP3K7, MEF2C, MGAT4A, MKNK1, MYB, MYH10, NCOR2, NKD1, NOTCH2, NUP160, NUP50, PDCD6IP, PDIA6, PHKA1, PIM1, PLPP1, PLXNA2, PPM1D, PPT2, PRKAB2, PTCH1, PTPRR, RAB11FIP2, RAB11FIP5, RANBP3, RARB, RASSF5, RET, RNF41, RPS6KA3, RPS6KB1, SCN1A, SEMA3A, SEMA3D, SEMA5B, SEMA6D, SESN1, SGK1, SH3GL2, SIAH1, SLC11A2, SLC12A2, SLC1A2, SLC4A4, SMAD3, SMAD5, SMAD7, SMPD1, SORBS1, SORT1, SPRED1, SPRY2, SPTLC1, SRGAP3, SSR1, STK4, TAF15, TBL1XR1, TBPL1, TCF3, TRAM1, TUBA1A, UBE4A, UBE4B, ULK2, VPS4A, WEE1, WNT3A, WNT4, YOD1, YWHAQ

Column: cs1260857add01.xls-common_target_genes-Gene_symbol
Caption: Common target genes from the Targetscan and miRanda databases
Genes (575): ABI2, ABL2, ABTB2, ACOX1, ACTR2, ACVR2A, ACVR2B, ADAMTS18, ADAMTS5, ADAMTSL3, ADCY7, ADGRA2, ADGRB2, ADGRL2, AFF4, AGO4, AHCYL2, AKAP11, AKT3, AMER1, AMMECR1, AMOT, AMOTL1, ANKRD34A, ANKS1A, ANLN, APC, APLN, AQP11, AREL1, ARFGEF1, ARHGAP35, ARHGAP5, ARK2C, ARL10, ARMC1, ARRDC4, ASH1L, ATG14, ATG9A, ATP10D, ATP13A2, ATP13A3, ATP1B4, ATP2B3, ATXN2, AXIN2, B4GALT1, BACE1, BAG5, BCL2L2, BCL7A, BCR, BDNF, BFAR, BMP8A, BPIFA1, BPTF, BRWD1, BSDC1, BTAF1, BTG2, BTLA, BTRC, C1orf21, C2orf42, CACUL1, CALML4, CALU, CAPRIN1, CAPZA2, CARM1, CASR, CBL, CBX2, CCDC178, CCDC6, CCND2, CCND3, CCNE1, CCNG1, CCNJL, CCNT2, CD163, CD28, CD2AP, CDC23, CDC25A, CDC25B, CDC37L1, CDC42BPB, CDC42EP2, CDC42SE2, CDCA4, CDK17, CDK5R1, CENPN, CEP85L, CFAP45, CHD2, CHD7, CHD9, CHEK1, CHIC1, CHORDC1, CHRNE, CIAPIN1, CLASRP, CLDN12, CLOCK, CLSTN1, CNNM2, COL12A1, COPS2, CPD, CPEB2, CPEB3, CREBRF, CRIM1, CRKL, CRTC3, CS, CSDE1, CTDNEP1, CTNND2, CUL2, CUX1, CYB561A3, DCAF10, DCAF5, DCAF8, DCLK1, DCP1A, DCUN1D4, DDIT4L, DEDD, DEF8, DHCR24, DICER1, DIXDC1, DLL4, DLX3, DMTF1, DNAJB4, DNAJC16, DOLPP1, DSEL, DUSP2, DUSP3, DYNC1LI2, DYRK2, DZIP1, E2F3, E2F7, EDA, EDAR, EIF2B2, EIF2B5, EIF3A, ELL, ELMO2, EMC4, EN2, ENAH, EPHA1, EPHA7, EPO, ESPN, ESRRA, ETNK1, EXOC3L2, EXOC5, EYA1, EZH1, FAM133B, FAM219A, FAM81A, FASN, FAT3, FAT4, FBXO17, FBXO21, FBXO8, FBXW7, FHIP2B, FKBP5, FLT3, FNIP2, FOXO1, FOXO3, FRS2, FRYL, FUBP1, FUNDC2, GABPA, GALNT1, GALNT7, GATAD2A, GHR, GLS2, GLT1D1, GLUD1, GNA13, GNAI3, GNPDA1, GOLGA1, GOLGA4, GORASP2, GPATCH8, GPN1, GPR107, GPR63, GRB10, GRM7, GTSF1, HAS2, HECTD3, HECTD4, HELZ, HIGD1A, HIPK2, HMGA1, HNRNPA2B1, HNRNPU, HOXA10, HOXC11, HOXC13, HOXC8, HSPA4L, HSPG2, HTR2A, HTR4, IDH3A, IGF1R, IGF2R, IGSF5, IHH, IKBKB, INSR, IPO9, IRF2BPL, IRF4, IRS1, IRS2, ISLR, ISOC1, ITGA10, JARID2, KANK1, KAT6A, KATNAL1, KBTBD2, KCNAB1, KCNN4, KCTD8, KDR, KDSR, KIAA1549, KIAA1755, KIF1B, KIF21A, KIF3B, KIF5A, KLHDC8B, KLHL18, KMT2C, KPNA1, KY, LAMC1, LATS2, LMAN2L, LMNB2, LRIG1, LRP10, LRP1B, LRP6, LURAP1L, LUZP1, MAK, MAP2K1, MAP3K12, MAP3K20, MAP3K7, MAP7, MAPK1IP1L, MBD1, MBNL2, MED26, MEF2C, MEOX2, MFN2, MGAT4A, MIB1, MIDEAS, MIGA1, MINDY2, MIPOL1, MKNK1, MLH3, MLLT6, MTHFR, MTMR3, MYADM, MYB, MYH10, MYLK4, MYT1L, N4BP1, NAA25, NCOR2, NDP, NDRG3, NEBL, NFE2L1, NFIA, NFS1, NISCH, NKD1, NOL4L, NOTCH2, NPEPPS, NR2C2, NRN1, NRP2, NT5C3A, NUP160, NUP50, OGT, OMG, ORMDL3, OSCP1, OTUD4, OTUD7B, P4HA1, PABIR2, PAG1, PAPOLA, PAPPA, PARP1, PBX2, PCDH17, PCDH9, PCDHA1, PCGF5, PCM1, PCMT1, PDCD4, PDCD6IP, PDIA6, PDIK1L, PDK4, PDLIM5, PDPR, PDZD11, PEX13, PGM2L1, PHACTR2, PHF19, PHF20, PHF20L1, PHIP, PHKA1, PHLPP2, PID1, PIM1, PIP4K2A, PIP4P1, PIP4P2, PKNOX1, PLAG1, PLAGL2, PLEKHA1, PLEKHA5, PLEKHH1, PLPP1, PLXNA2, PMM1, POGLUT3, POLDIP2, POLR3F, PPIF, PPM1D, PPM1H, PPP2R1B, PPT2, PRKAB2, PRKRA, PRPF38A, PRRC2C, PSMD7, PSME3, PTCH1, PTH, PTPN3, PTPRR, QKI, RAB11FIP2, RAB11FIP5, RANBP3, RAP2C, RARB, RASSF5, RBM24, RECK, RERE, RET, RFWD3, RFXAP, RIMS1, RNF111, RNF125, RNF213, RNF217, RNF41, RNF43, RPS6KA3, RPS6KB1, RS1, RSBN1, RSPO3, RUBCN, SALL1, SCN1A, SCN2A, SCN3A, SCN8A, SELENOI, SEMA3A, SEMA3D, SEMA5B, SEMA6D, SEPHS2, SESN1, SETBP1, SGK1, SH3GL2, SHOC2, SHOX2, SIAH1, SIDT1, SIDT2, SLC11A2, SLC12A2, SLC13A3, SLC1A2, SLC20A2, SLC24A1, SLC25A22, SLC25A34, SLC2A14, SLC2A3, SLC35A4, SLC35G1, SLC37A3, SLC39A9, SLC41A1, SLC4A4, SLC52A2, SLITRK6, SMAD3, SMAD5, SMAD7, SMOC1, SMPD1, SNCG, SNRK, SNTB2, SNX16, SOBP, SOCS6, SORBS1, SORT1, SOX5, SPRED1, SPRY2, SPRYD3, SPTLC1, SRGAP3, SRP72, SRPRA, SSR1, ST6GALNAC4, ST8SIA3, STK4, STOX2, STXBP1, STXBP3, STXBP4, SUMO3, SWAP70, SYAP1, SYNJ1, SYNRG, SZRD1, TACC1, TAF15, TAF7L, TARBP2, TASP1, TBC1D10B, TBC1D4, TBC1D9, TBL1XR1, TBPL1, TCF3, TEAD1, TENM2, TFAP2D, TFCP2L1, TGFBR3, TGIF2, TLK1, TLL1, TMCC1, TMEM100, TMEM121B, TMEM183A, TMEM74B, TMEM87B, TNRC6B, TOMM20, TRAM1, TRPS1, TUBA1A, TVP23B, UBE2G1, UBE2J1, UBE2Q1, UBE4A, UBE4B, UBFD1, UBL3, UBR3, ULK2, USP15, USP25, USP42, USP46, USP53, VPS4A, VSIR, VTI1A, WAPL, WBP11, WBP1L, WDR62, WDR82, WEE1, WIPI2, WNK3, WNT3A, WNT4, XPO7, XPR1, YOD1, YTHDC1, YWHAQ, ZBTB33, ZBTB34, ZBTB39, ZBTB41, ZBTB44, ZCCHC2, ZCCHC3, ZDHHC14, ZKSCAN1, ZMYM2, ZNF436, ZNF449, ZNF518B, ZNF532, ZNF622, ZNF831, ZNRF2, ZSWIM3
